Paper: PMC3723489
Gene lists read by software from the paper's tables and supplementary files (Rummagene). Names were converted to human gene symbols, whatever the organism studied; row order is not kept.

Column: pcbi.1003117.s003.xls-Sheet1-Moderate; pcbi.1003117.s003.xls-Sheet2-Unnamed_0
Caption: (i.e. genes or proteins) extracted by HypothesisFinder as integrated in SCAIView (See Dataset S2, **S3**)  Hypothesis related to Moderate stage of AD extracted by using HypothesisFinder in combination with Alzheimer's disease ontology (ADO) and Human gene and protein dictionary within SCAIView.(XLS)  Click here for additional data file
Genes (60): RAB6A ACHE IL10 CST3 MIF ENO1 POMC TP53 APOC1 HMOX1 TNF PTGDS GLO1 HP CA2 GSTM3 S100B PTGS1 NGF PTGS2 PIN1 NFATC2 LCN2 APOE NTRK1 APP BACE1 CDK5 CFH GAL ALOX15 BLVRA GRK2 BAX GRIN2A CXCL10 PRX SLC30A1 GSK3B SLC30A4 CYCS TGFB1 HFE GRM1 CASP6 IL6 IL1B BDNF HTR1F RAB5A CD36 SERPINA3 BCHE APCS SOD1 CREB1 MAPT SLC30A6 CLU CXCL8

Column: pcbi.1003117.s002.xls-1-Unnamed_0
Caption: biological entity (i.e. genes or proteins) extracted by HypothesisFinder as integrated in SCAIView (See **Dataset S2**)  Hypothesis related to Mild stage of AD extracted by using HypothesisFinder in combination with Alzheimer's disease ontology (ADO) and Human gene and protein dictionary within SCAIView.(XLS)  Click here for additional data file
Genes (98): GSK3B CLU SORT1 CXCL10 TUBA1B MTHFR NGFR CCL2 PRX SLC18A3 LRP8 SNCA GLUL MAPT CD36 BAX GRK5 TCP1 ACHE ALOX15 ADORA2A APOE PPARG HTR1A SERPINF1 IDE PSEN1 PIN1 KCNB1 KLC1 GSTM3 SLC30A1 HSD17B4 HP DNMBP BLVRA ENO2 A2M CSF1 UBE2I NTRK1 IL6 PPP1R3A KCNA4 CREB1 NFATC2 CTSB SLC30A6 TNFRSF1A GAL ZC3H12A UTP11 PLA2G6 HFE BACE1 MAPK1 TXN BDNF ENO1 CYP46A1 SOD1 SLC30A4 YY1 APCS TTR CA2 SLC6A4 IL18 SMUG1 HDAC1 CASP6 NOS2 SERPINA3 KCND2 HDAC4 HTR1F MIF NEFL CST3 S100B PRNP GRK2 NCAM1 NGF KRT28 ADD3 GRM1 SST SCARB1 CDK5 APP SORL1 DKK3 CHAT PTGS2 GRIN2A RAB6A ACE

Column: pcbi.1003117.s004.xls-Sheet1-Unnamed_0
Caption: or proteins extracted by HypothesisFinder as integrated in SCAIView (See Dataset S2, S3, and **S4**)  Hypothesis related to Severe stage of AD extracted by using HypothesisFinder in combination with Alzheimer's disease ontology (ADO) and Human gene and protein dictionary within SCAIView.(XLS)  Click here for additional data file
Genes (95): TAC1 ICAM1 LCN2 CDK5 NTS HSPG2 GRM1 IL10 IL6 NFATC2 PTGS2 PRKCG HSD17B4 RAB6A CFTR AOC3 IL18BP SLC30A6 SLC6A4 S100B IL1B ENO2 PPID NEFL EIF2S1 PTGS1 CXCL8 BACE1 HP APCS GLO1 ACHE TP53 CA2 SOD1 ESR1 CYCS SLC30A1 PIN1 BCHE CD36 ADAM10 ABCB1 TNFSF10 ENO1 SERPINF1 HTR1A GPHN GAL NGF CACNA1C MME C4A APOE APP BLVRA NGFR SLC30A4 TNF DKK3 MTNR1A TGFB1 PRX SYP CASP3 APOC1 PRNP SERPINA3 CREB1 ZC3H12A SIRT1 NFATC4 BAG2 BDNF NTRK1 MAOB CXCL10 CASP6 MAPT APH1B SLC17A7 HMOX1 BAX CTSB IDE EIF4E ALOX15 RAB5A MIF GRK2 GRIN2A BCL2 CCK CHAT HFE
